Paper: PMC12207325
Source: Rummagene, which extracts columns of genes from supplementary tables. Genes are given as human symbols even where the study used another organism, and not in the table's order.

Column: ACR2-7-e70014-s002.docx-0-Gene
Genes (191): DOCK9 ATF2 FBXO11 CCDC6 PIM1 HMGA1 DLG5 MTDH RAP2C ATG7 EPS15 PDS5A CLASP2 IFNG TRA2B ULK1 E2F7 PTBP3 UBE2G1 JARID2 SHANK2 STRADB TNRC6B SSX2IP DST CCND2 IL1RAP EIF4G2 DOCK4 COL11A1 TNPO1 CHD7 SMAD2 SERBP1 PELI2 TBC1D4 CDKN1B UBE2D1 PHF20L1 HMGA2 ZNF148 AMMECR1 MAP1B CREB1 BCL11A CPSF2 MED4 UBE2K RLIM LARP1 LARP4 RGS5 HECW2 F2R PRKCQ ATRN MEF2A ERG MAPK6 MIER3 PAK2 RB1 TNRC6A FBXO28 ARK2N ANKS1A NEUROD1 MXI1 TET2 CREBZF LDLRAD4 ARL4C CTTNBP2NL TRIB2 EPB41L4B BHLHE40 DIAPH3 MYCBP2 TCF7L2 CACNB4 PAX6 CDH6 HNRNPA2B1 DYRK1A ARHGEF12 DAG1 LEF1 CACNB2 AGPS NAV3 CEP170 MEF2C PTPN13 ASAP1 TLR4 ITSN1 COMMD8 XPO1 ARF4 CKS2 MYH10 MAP3K2 HOXA9 TRPS1 CPOX DUSP5 ULK2 DENND5B USP15 DIRAS2 G3BP2 STK39 CEP350 PTEN RGS4 CREB5 PDHX KPNA4 SMAD4 MAGI2 KPNA6 CDK8 ABL2 ARPC5 EIF2S1 ANKS1B C6orf120 PPP3R1 TRPC3 CSDE1 RPS6KA3 ERLIN1 RCN2 CAND1 MAP2 CYP24A1 IKZF2 KLF15 BCAT1 EIF5 AGPAT5 ASAP2 CDK6 RIGI STK35 MEX3B ADAM19 DAB2 WDFY3 PRKCD SMAD1 GSK3B PITPNC1 KPNA2 SRSF1 SAMD4A TOB1 PLCB1 FGF2 ROCK1 RCOR1 WNT5A RCAN2 KIF2A PURA GMFB NUP50 PHLPP1 APAF1 TRIM33 RBL2 B3GALNT1 PAX3 CSN2 PFKFB3 PMAIP1 METAP2 CEBPA EZH2 ESR1 CLOCK STK24 PTGS2 IGF1 MARK1 AKIRIN1 CDH2 SPTBN1 NFASC HGF FRAT2

Column: ACR2-7-e70014-s001.docx-0-Gene
Genes (26): ARK2N MEF2A PURA CHD7 LARP4 ADAM19 CREBZF EIF4G2 KPNA4 RIGI UBE2G1 AMMECR1 ABL2 CEP350 DENND5B TNPO1 ROCK1 STK39 ATG7 TNRC6B STK35 COMMD8 TRIM33 PRKCQ SMAD4 CDKN1B
